Gene lists read by software from the paper's tables and supplementary files (Rummagene). Names were converted to human gene symbols, whatever the organism studied; row order is not kept.

Genes (11): ACTR3, CD52, CXCL13, CXCL14, EIF3H, LCP1, MS4A1, NAP1L1, RAC2, TCF7, TMC6
Column: 42003_2022_3050_MOESM3_ESM.xlsx-RA1-Supplementary_Data_1_Differentially_expressed_and_upregulated_genes_between_hierarchically_determined_clusters_in_all_infiltrate_spatial_features
Caption: for spatial gene expression differences between and within infiltrates. In the first seropositive biopsy (RA**1**)  Supplementary Data 1

Genes (40): A2M, APOE, C1QA, C1QB, C1QC, C4B, CD14, CD63, COL1A2, COL6A2, CST3, CTSD, CXCL12, ERGIC3, FN1, FTL, GPX3, GRN, HEXA, IFI6, MMP2, MMP3, MT2A, MZB1, NNMT, NPC2, OS9, PCOLCE, PLA2G2A, PLD3, PLTP, PRG4, PSAP, RNASE1, SSR4, STAB1, TIMP1, TMEM176A, TYROBP, WDR45
Column: 42003_2022_3050_MOESM3_ESM.xlsx-RA1-Unnamed_4
Caption: for spatial gene expression differences between and within infiltrates. In the first seropositive biopsy (RA**1**)  Supplementary Data 1

Genes (71): AEBP1, AKR1A1, ARSA, BGN, C3, C4B, CCN5, CD63, CD79A, CFD, CHI3L1, CHPF, COL1A2, COL3A1, COL6A2, CRTAC1, CST3, CTSD, CYBA, DCN, DERL3, FBLN1, FKBP2, FN1, FOLR2, FOSB, FTH1, FTL, GAS6, HDLBP, HERPUD1, HM13, HTRA1, IGFBP4, IGLL1, IGLL5, ISLR, LGALS3BP, MMP1, MMP2, MMP3, MYL9, MZB1, NNMT, P4HB, PCOLCE, PIM2, PLA2G2A, PLOD1, PLTP, PRDX4, PRG4, PSAP, PTGDS, RABAC1, RNASE1, RPN2, RRBP1, S100A9, SDC1, SDF2L1, SEL1L3, SELENOM, SLAMF7, SPCS3, SSR4, ST6GALNAC4, TENT5C, TIMP1, TP53INP1, XBP1
Column: 42003_2022_3050_MOESM3_ESM.xlsx-RA2-Cluster3
Caption: for spatial gene expression differences between and within infiltrates. In the first seropositive biopsy (RA**1**)  Supplementary Data 1

Genes (86): ACKR3, ACP5, APOC1, APOE, ASS1, C11orf96, C1QA, C1QB, C1QC, C1R, C2, CAPG, CCN2, CD14, CD163, CD68, CD74, CFB, CFD, CLU, COL1A2, COL3A1, COXFA4L2, CRLF1, CRTAC1, CSF1R, CSN1S1, CTSB, CTSD, CTSL, CTSS, CTSZ, CXCL10, CXCL9, ENG, FAM20C, FCGR3A, FN1, FTH1, FTL, GAA, GRN, HLA-DRA, HTRA1, IFI27, IFI6, IL4I1, ISLR, LAPTM5, LGMN, LILRB5, LRP1, LUM, LY6E, LYZ, MARCO, MMP1, MMP14, MMP3, MT2A, NBL1, NUPR1, PCOLCE, PLA2G2A, PLTP, PRG4, PSAP, S100A10, S100A4, S100A8, SCARA5, SEMA3C, SERPINA1, SLC16A3, SOD2, TGFBI, TIMP1, TIMP3, TNC, TNFAIP2, TNXB, TPR, TREM1, TYMP, VCAM1, WARS1
Column: 42003_2022_3050_MOESM3_ESM.xlsx-RA3-Cluster2
Caption: for spatial gene expression differences between and within infiltrates. In the first seropositive biopsy (RA**1**)  Supplementary Data 1

Genes (119): ATP5F1A, ATP5MG, ATP5PF, BCL2L1, BOLA2B, BTG2, C11orf24, CCND2, CD180, CD27, CD38, CD79A, CD79B, CHCHD10, CIBAR2, CLPTM1L, COPE, COX6B1, COX7A2, CPNE5, CRELD2, CYBA, DDOST, DENND6B, DERL1, DERL3, ELL2, ERGIC3, ERP29, FCRL5, FKBP11, FKBP2, GANAB, GGH, GLCCI1, GMPPB, GNAS, H1-10, H1-2, H2AC19, H2AZ1, HERPUD1, HMGA1, HSP90B1, HSPA5, IFT27, ISG20, ITGA6, ITM2C, JTB, LMAN1, LMAN2, LRPAP1, MANF, MAPKAPK2, MYBL2, MYDGF, MYEOV, MZB1, MZT2B, NDUFA3, NDUFB11, NDUFS6, NHERF1, NOMO2, NUP210, P4HB, PDIA4, PDIA6, PIM2, POU2AF1, PPIB, PRDX4, RABAC1, ROMO1, RPN1, RPN2, RRBP1, RRM2, SDC1, SDF2L1, SEC11C, SEC14L1, SEC61A1, SEC61B, SEC61G, SEL1L3, SERP1, SGSM3, SLC35C1, SLC38A10, SLC38A5, SOCS3, SPAG4, SPCS2, SPCS3, SRM, SSR2, SSR3, SSR4, ST6GALNAC4, SUB1, SYVN1, TAGAP, TENT5C, TIMM10, TIMM8B, TMBIM6, TMEM258, TOR3A, TP53INP1, TUBA1B, TXNDC11, TXNDC15, UQCRH, UQCRQ, XBP1, ZBP1, ZNF652
Column: 42003_2022_3050_MOESM3_ESM.xlsx-RA3-Cluster3
Caption: for spatial gene expression differences between and within infiltrates. In the first seropositive biopsy (RA**1**)  Supplementary Data 1

Genes (5): CCL19, CCL21, IGFBP7, S100A8, S100A9
Column: 42003_2022_3050_MOESM3_ESM.xlsx-RA4-Cluster1
Caption: for spatial gene expression differences between and within infiltrates. In the first seropositive biopsy (RA**1**)  Supplementary Data 1

Genes (37): ACP5, APOC1, APOE, B2M, BEST1, BGN, CCL2, CD74, CHI3L2, CLU, COL3A1, CRTAC1, CTSB, CTSD, CXCL1, CXCL10, CXCL9, FN1, FOS, FTH1, FTL, HLA-DPA1, HLA-DQB1, HLA-DRA, HLA-DRB1, HTRA1, LUM, MMP1, MMP3, MMP9, MT2A, PRG4, PSAP, SOD2, TIMP1, TNFAIP2, TNFAIP6
Column: 42003_2022_3050_MOESM3_ESM.xlsx-RA4-Cluster3
Caption: for spatial gene expression differences between and within infiltrates. In the first seropositive biopsy (RA**1**)  Supplementary Data 1

Genes (9): CRTAP, FTL, NPC2, PEBP1, PSAP, SMAP2, SNRPD2, SOD2, TMSB4X
Column: 42003_2022_3050_MOESM3_ESM.xlsx-RA5-Cluster1
Caption: for spatial gene expression differences between and within infiltrates. In the first seropositive biopsy (RA**1**)  Supplementary Data 1

Genes (112): ABHD14B, ACP2, AIF1, AKT2, AP2A1, APCDD1, ARAP1, ARFRP1, ARSA, ASMTL, ATP1A1, BSDC1, C11orf96, CAVIN1, CCDC88B, CD37, CDK5RAP3, CFD, CLEC3B, CLIP1, CLN3, CLU, COL5A2, COMMD4, COMP, COX6A1, CTSA, CXCL12, CYTH4, DAZAP2, DDR2, DENND2D, DNAJB1, DPP8, EFNB1, EIF5, EMC1, EPB41L3, ERGIC1, ERH, FADS2, FASTK, FDPS, FXYD5, GIMAP1, GLCCI1, GOLM1, GPHRA, H2AJ, HAPLN3, HBA2, HCK, HERPUD1, HSPB1, IGFBP3, IGLL5, INPPL1, INTS1, KAT6A, LTBP3, LUC7L3, MAFK, MICA, MINDY4, MPEG1, MRTFA, MTHFD2, MVB12A, NBL1, NCKIPSD, NFIX, OSBPL8, PABIR2, PACS2, PFKL, PFKM, PICK1, POSTN, PPDPF, PPP3CB, PRG4, PTRHD1, RBM26, RBPJ, RCN3, RDH11, RHOC, SAT2, SCAND1, SEMA3C, SESN1, SH3GL1, SIVA1, SMG5, SNF8, SON, SPART, SRRM2, SSC5D, STARD13, TAPBP, THBS1, TMEM205, TREM1, TSPAN3, UQCR11, USP53, UTRN, ZER1, ZHX3, ZKSCAN1, ZNF587
Column: 42003_2022_3050_MOESM3_ESM.xlsx-RA5-Cluster2
Caption: for spatial gene expression differences between and within infiltrates. In the first seropositive biopsy (RA**1**)  Supplementary Data 1

Genes (126): ACTB, ACTG1, ADAM9, AEBP1, ALDOA, ALKBH5, ANKRD10, ATP5F1D, BGN, BSG, BST2, C12orf57, C3, CALM3, CALU, CCL2, CD248, CD63, CD81, CD99, CEBPB, CIB1, CLU, CMTM6, COL1A1, COL1A2, COL3A1, COL5A2, COL6A1, COL6A2, COL6A3, COTL1, CRTAP, CST3, CTSD, CYBA, DDX5, DUSP1, EIF4B, ENO1, EVL, FAM20C, FKBP10, FOS, GANAB, GAS1, GLMP, GNB2, GPX4, H1-10, HSPG2, HTRA1, IFITM2, IGFBP4, IL1R1, KDELR1, KDELR2, LGALS1, LMAN1, LMAN2, LMNA, LTBP2, LTBP3, MAGED1, MIDN, MMP3, MORF4L1, MSN, MT-CO3, MT-ND2, MT-ND4, MT2A, MYL9, NCSTN, NOTCH3, NPC2, OGT, OLFML2B, PCOLCE, PDIA3, PDIA4, PFN1, PIEZO1, PKM, PLA2G2A, PMP22, POLR2L, PPDPF, PPP1CA, PSAP, PTGDS, PTMA, RACK1, RNASE1, RNF44, RSRP1, S100A4, S100A6, SAT1, SEC61G, SERF2, SERPINH1, SLC6A6, SNED1, SOD2, SPCS2, SRSF4, SSR4, STAB1, SYNGR2, TIMP1, TMEM123, TMEM258, TMSB10, TMSB4X, TNRC18, TNXB, TRAM1, TSPAN4, TUBA1B, TUBB, TYROBP, UBC, UBP1, VCAM1, VIM
Column: 42003_2022_3050_MOESM3_ESM.xlsx-RA6-Cluster1
Caption: for spatial gene expression differences between and within infiltrates. In the first seropositive biopsy (RA**1**)  Supplementary Data 1

Genes (43): ACKR3, ACTG1, B2M, BZW1, CALM2, CFH, CFI, CLIC4, COL14A1, COL3A1, COL6A3, COMMD6, CREB5, CTSL, CYBRD1, DCN, DDX17, DDX5, EEF1A1, GAS1, GPNMB, HNRNPF, IQGAP1, KANK2, LNPEP, NOTCH2, NPTN, NTN4, NUCB2, OSMR, PDGFRA, PLPP3, RNF130, S100A10, SCP2, SKP1, SLC25A5, SRI, TGFBR2, TIMP3, VCAM1, VIM, ZFP36L1
Column: 42003_2022_3050_MOESM3_ESM.xlsx-RA6-Cluster2
Caption: for spatial gene expression differences between and within infiltrates. In the first seropositive biopsy (RA**1**)  Supplementary Data 1

Genes (178): ABHD15, ACOT13, ADD3, AKTIP, ANXA2, ANXA5, AP2M1, APOE, APP, ARLN, ATG10, ATP1B3, ATP5MC3, BEST1, C1R, C6orf62, CACNA1A, CCDC152, CD163, CD44, CD53, CD59, CD68, CD99L2, CDC42SE1, CDK14, CENATAC, CFL1, CLIC1, CLVS1, COL4A2, CORO1C, COX6A1, COX6C, COX7B, COX7C, CREG1, CTNNB1, CTR9, CTSA, CTSK, CYP21A2, DDB1, DMXL2, DSTN, E2F5, ECRG4, EFEMP1, EIF3D, EIF3F, EIF5AL1, EMC2, EPAS1, ERH, FAP, FCGR3B, FGF14, FHL1, FKBP9, FUZ, GABARAP, GAPDH, GATC, GFPT2, GJA1, GLUD1, GMPS, GPX1, GRN, HADHB, HECA, HLA-DPA1, HLA-DPB1, HLA-DRA, HNRNPA1, HSD17B11, HSP90AA1, IGFBP5, IGFBP7, IL6ST, ISCU, ITGAV, KIAA0319L, KLF3, KRR1, LAMTOR5, LAP3, LAPTM4A, LCP1, LDHA, LHFPL2, LRRC59, LYZ, MAN1C1, MAP7D1, MCFD2, MFSD1, MMACHC, MOCS2, MRNIP, MS4A6A, MT-ND6, MTREX, NACA, NACA2, NBEAL1, NCOA7, NDC1, NDFIP1, NDUFC1, NFIC, NFKBIA, NT5DC2, OS9, PAICS, PARK7, PCBP2, PDGFC, PDHA1, PGK1, PLD3, PLP2, PLPP1, PLS3, POLR2B, POM121, POMP, PPA1, PPIC, PPT1, PRDX1, PSMA4, PSMC5, PTBP3, PYROXD1, RAB1A, RAD9A, RAP1B, RARRES1, RBL2, REPIN1, RNF13, RTN4, SAR1A, SARAF, SAT2, SCARA5, SELENOP, SERTAD2, SH3BGRL, SH3D19, SLC25A3, SLC38A2, SLCO2B1, SNRNP35, SPARC, SPCS1, SPP1, SQSTM1, SRP14, SRP9, SRSF9, STARD7, TBCEL, TMED2, TMED9, TMEM196, TPM3, TPR, TSPAN3, UBL5, UBXN11, UQCRB, WIPF1, YWHAB, YWHAH, YWHAQ, ZCCHC4
Column: 42003_2022_3050_MOESM3_ESM.xlsx-RA6-Cluster3
Caption: for spatial gene expression differences between and within infiltrates. In the first seropositive biopsy (RA**1**)  Supplementary Data 1

Genes (17): CCL19, CD52, CD79A, CD79B, CORO1A, CXCL13, DERL3, HERPUD1, IGLL1, IGLL5, LTB, MS4A1, MZB1, PIM2, RAC2, SSR4, XBP1
Column: 42003_2022_3050_MOESM4_ESM.xlsx-RA1-Supplementary_Data_2_Differentially_expressed_genes_between_hierarchically_determined_clusters_in_all_spatial_features
Caption: expression patterns: Cluster 1 included 87% of all annotated RA1 infiltrate data points. Clusters **2**  Supplementary Data 2

Genes (6): ACP5, HBA1, HBA2, HBB, MMP9, TAGLN
Column: 42003_2022_3050_MOESM4_ESM.xlsx-RA1-Unnamed_4
Caption: expression patterns: Cluster 1 included 87% of all annotated RA1 infiltrate data points. Clusters **2**  Supplementary Data 2

Genes (25): APP, C1R, CFD, CLU, COL1A2, COL6A3, CRTAC1, FN1, FSTL1, GPX3, HTRA1, IGFBP5, ITGBL1, MMP1, MMP3, MT2A, PCOLCE, PLA2G2A, PRG4, THBS4, TIMP1, TNC, TNXB, TPR, VCAM1
Column: 42003_2022_3050_MOESM4_ESM.xlsx-RA1-Unnamed_12
Caption: expression patterns: Cluster 1 included 87% of all annotated RA1 infiltrate data points. Clusters **2**  Supplementary Data 2

Genes (8): ARHGEF1, CCL21, CD6, DDX17, EVL, LTB, MS4A1, SELL
Column: 42003_2022_3050_MOESM4_ESM.xlsx-RA2-Cluster1
Caption: expression patterns: Cluster 1 included 87% of all annotated RA1 infiltrate data points. Clusters **2**  Supplementary Data 2

Genes (53): AEBP1, BGN, C11orf96, C1QA, C1R, CCN5, CD63, CFD, CHI3L1, CLU, COL1A1, COL1A2, COL3A1, COL6A2, CRTAC1, FN1, FOSB, HAS1, HBA1, HBA2, HBB, HBEGF, HTRA1, IFI27, IFI6, IGFBP4, ISLR, LGALS3BP, LMNA, LRP1, LUM, MARCO, MMP1, MMP2, MMP3, MT2A, NNMT, PCOLCE, PLA2G2A, PLTP, PRG4, RNASE1, S100A4, S100A6, S100A9, SOD3, SPARC, TIMP1, TIMP3, TPR, TYMP, VKORC1, WARS1
Column: 42003_2022_3050_MOESM4_ESM.xlsx-RA2-Cluster2
Caption: expression patterns: Cluster 1 included 87% of all annotated RA1 infiltrate data points. Clusters **2**  Supplementary Data 2

Genes (21): BTG2, DERL3, ELL2, FKBP2, GAS6, HERPUD1, IGLL1, IGLL5, MANF, MZB1, PIM2, POU2AF1, PRDX4, PTP4A3, SDC1, SLAMF7, SPCS3, SSR4, TENT5C, TP53INP1, XBP1
Column: 42003_2022_3050_MOESM4_ESM.xlsx-RA2-Cluster3
Caption: expression patterns: Cluster 1 included 87% of all annotated RA1 infiltrate data points. Clusters **2**  Supplementary Data 2

Genes (14): CCL19, DERL3, H1-2, IGFBP7, IGLL5, JCHAIN, MZB1, PIM2, SDC1, SDF2L1, SSR4, TAGLN, VWF, XBP1
Column: 42003_2022_3050_MOESM4_ESM.xlsx-RA3-Cluster1
Caption: expression patterns: Cluster 1 included 87% of all annotated RA1 infiltrate data points. Clusters **2**  Supplementary Data 2

Genes (45): ACKR3, ANKH, APOC1, APOE, C11orf96, CCN2, CD68, CLU, COL3A1, CRLF1, CRTAC1, CSN1S1, CTSL, EGR1, ERRFI1, FN1, FTL, HAS1, HTRA1, IFI27, ITM2B, LGMN, LUM, MARCO, MGP, MMP1, MMP3, MT1G, MT2A, NUPR1, PCOLCE, PLA2G2A, PRELP, PRG4, PROCR, SCARA5, SEMA3C, THBS4, TIMP1, TIMP3, TNC, TNFAIP6, TPR, TREM1, VCAM1
Column: 42003_2022_3050_MOESM4_ESM.xlsx-RA3-Cluster2
Caption: expression patterns: Cluster 1 included 87% of all annotated RA1 infiltrate data points. Clusters **2**  Supplementary Data 2

Genes (12): B2M, CHI3L2, FN1, FTH1, HLA-B, HLA-DRA, IGLL5, LUM, MMP1, MMP3, MT2A, SOD2
Column: 42003_2022_3050_MOESM4_ESM.xlsx-RA4-Cluster1
Caption: expression patterns: Cluster 1 included 87% of all annotated RA1 infiltrate data points. Clusters **2**  Supplementary Data 2

Genes (8): CD79A, CHI3L2, COMP, IGLL5, MMP2, MMP3, MZB1, SSR4
Column: 42003_2022_3050_MOESM4_ESM.xlsx-RA5-Cluster1
Caption: expression patterns: Cluster 1 included 87% of all annotated RA1 infiltrate data points. Clusters **2**  Supplementary Data 2

Genes (10): CLU, CRTAC1, FN1, HTRA1, LUM, MMP3, PRELP, PRG4, TIMP3, TPR
Column: 42003_2022_3050_MOESM4_ESM.xlsx-RA5-Cluster2
Caption: expression patterns: Cluster 1 included 87% of all annotated RA1 infiltrate data points. Clusters **2**  Supplementary Data 2

Genes (17): A2M, ADIRF, C4B, CLDN5, COL18A1, EGFL7, HBA1, HBA2, IGFBP7, MCAM, MYH11, MYL9, NOTCH3, SPARCL1, TAGLN, TPM2, VWF
Column: 42003_2022_3050_MOESM4_ESM.xlsx-RA5-Cluster3
Caption: expression patterns: Cluster 1 included 87% of all annotated RA1 infiltrate data points. Clusters **2**  Supplementary Data 2

Genes (10): APOC1, CLU, CRTAC1, ERRFI1, HTRA1, MMP3, PRG4, TIMP1, TPR, VCAM1
Column: 42003_2022_3050_MOESM4_ESM.xlsx-RA6-Cluster2
Caption: expression patterns: Cluster 1 included 87% of all annotated RA1 infiltrate data points. Clusters **2**  Supplementary Data 2

Genes (6): FGFBP2, FHL1, IGFBP7, POLR2B, POSTN, SFRP2
Column: 42003_2022_3050_MOESM4_ESM.xlsx-RA6-Cluster3
Caption: expression patterns: Cluster 1 included 87% of all annotated RA1 infiltrate data points. Clusters **2**  Supplementary Data 2

Genes (91): ABHD15, ABLIM1, ACKR3, ACTN4, ADIRF, AEBP1, C1orf54, C3, CALM1, CAVIN1, CCAR1, CCNI, CHD8, COL15A1, COL1A1, COL5A1, COL5A3, COMP, CRISPLD1, CWF19L2, CXCL14, DKK3, DNM1, DYNC1I2, EBF1, EEF1D, EGR1, EIF5B, EMCN, FAU, FBL, FBLN2, FBN1, FMOD, FOS, FOXP1, HABP4, HDLBP, IGF1, IGFBP4, IGFBP6, ITGA11, LHFPL6, LIPA, LMNA, LOX, LPP, LRRC15, MATN2, MRGPRF, NCOR1, NEMF, NFIB, NOP53, NOTCH3, NR4A1, NUCB2, OAF, PCSK7, PHIP, PLA2G2A, PLAC9, PMEPA1, PODXL, PRELP, PTPN14, PTPRF, RACK1, RETREG1, RTF1, SFRP1, SFRP4, SLPI, SMOC1, SNX21, SOBP, SON, SPOP, SSC5D, TAGLN, TENT5A, TGOLN2, THY1, TIMP1, TNXB, TPM2, TRIM56, TSPAN11, UBE3A, VWF, ZBTB20
Column: 42003_2022_3050_MOESM4_ESM.xlsx-RA6-Cluster4
Caption: expression patterns: Cluster 1 included 87% of all annotated RA1 infiltrate data points. Clusters **2**  Supplementary Data 2

Paper: PMC8837632
